Paper: PMC4459322
Source: Rummagene, which extracts columns of genes from supplementary tables. Genes are given as human symbols even where the study used another organism, and not in the table's order.

Column: e-71-00609.pdf-34-Unnamed_0
Genes (8): C3, C7, C8A, C5, C6, C4A, C2, HMX1
